Source: Rummagene, which extracts columns of genes from supplementary tables. Genes are given as human symbols even where the study used another organism, and not in the table's order.

Genes (8): F7, F9, ATP5PF, F5, F2, QPCT, F8, F3
Column: polymers-13-03455.nxml--Batch
Caption: the Korsmeyer–Peppas model for the confirmation of the exact drug release behavior showed in **Table 5**  Drug release kinetics (F1–F9), Data were expressed as mean ± SD, n = 3F1F2F3F4F5F6F7F8F9

Genes (7): F9, F5, F7, F3, ATP5PF, F8, F2
Column: polymers-13-03455.nxml--Formulation_Code; polymers-13-03455.nxml--Evaluation_Parameters; polymers-13-03455.nxml--Formulations
Caption: the Korsmeyer–Peppas model for the confirmation of the exact drug release behavior showed in **Table 5**  Drug release kinetics (F1–F9), Data were expressed as mean ± SD, n = 3F1F2F3F4F5F6F7F8F9

Paper: PMC8539862
